Gene lists read by software from the paper's tables and supplementary files (Rummagene). Names were converted to human gene symbols, whatever the organism studied; row order is not kept.

Genes (22): CHPF, STK16, ANKZF1, ZFAND2B, TUBA4A, ASIC4, TMEM198, INHA, NHEJ1, GLB1L, ATG9A, RESP18, ABCB6, OBSL1, DNPEP, SLC23A3, CNPPD1, DNAJB2, SPEG, GMPPA, SLC4A3, RETREG2
Column: pone.0021452.s006.xls-644kb_region_for_paper-TABLE_3_Genes_in_the_canine_644kb_PRA-critical_region
Caption: There are 27 genes within the PRA critical region (**Table S3**)  Genes in the canine 644 kb PRA-critical region. (XLS)  Click here for additional data file

Paper: PMC3124514
